Paper: PMC9577117
Gene lists read by software from the paper's tables and supplementary files (Rummagene). Names were converted to human gene symbols, whatever the organism studied; row order is not kept.

Column: Table2.docx-0-Symbol
Caption: Click here for additional data file
Genes (7): ADCY3, AMFR, CANX, DCTN2, GAPDH, PDIA6, PRKCSH

Column: fphar-13-1005293.nxml--Name
Caption: the ER pathway, ATXN3, AMFR, CANX, PDIA6, and PRKCSH, were found to be changed (**Table 2**)  Genes with variable expression in the vasopressin-regulated water reabsorption pathway and in protein processing in the endoplasmic reticulum pathwayADCY3AMFRARHGDIACANXATXN3PRKCSHPDIA6DCTN2
Genes (6): ADCY3, ARHGDIA, ATXN3, CANX, PDIA6, PRKCSH
